Paper: PMC11586768
Gene lists read by software from the paper's tables and supplementary files (Rummagene). Names were converted to human gene symbols, whatever the organism studied; row order is not kept.

Column: bbae609.nxml-Table_3-Top_10_Genes
Genes (10): CDC5L, DHX9, EGFR, HNRNPH1, LUC7L3, PRPF8, RBM25, RBM39, SRSF11, SRSF2

Column: bbae609.nxml-Table_3-Top_10_Genes_1
Genes (10): CDC5L, DHX9, EGFR, HNRNPH1, PRPF8, RBM39, SFPQ, SRSF2, TNRC6A, YBX1

Column: bbae609.nxml-Table_3-Top_10_Genes_2
Genes (10): DHX9, EGFR, HNRNPH1, NF1, PRPF8, RBM39, RUNX1, SRSF2, TNRC6A, YBX1

Column: parties_oxford_suppl_bbae609.pdf-0-Gene
Genes (10): CPSF6, DHX15, DHX9, EWSR1, HNRNPA2B1, HNRNPK, NCBP2, SF1, SF3B1, U2AF2

Column: parties_oxford_suppl_bbae609.pdf-0-Gene_1
Genes (10): ABL1, ANK1, CD44, CREB1, CSNK2A1, GRB2, HNRNPK, KHDRBS1, PSME3, RAB11A

Column: parties_oxford_suppl_bbae609.pdf-0-Gene_2
Genes (10): ABL1, ANK1, CD44, CREB1, CSNK2A1, GNGT2, GRB2, PARP1, RAB11A, SMAD2

Column: parties_oxford_suppl_bbae609.pdf-1-Gene
Genes (10): BTK, CD2, CD4, CD48, CD86, CTLA4, ITGB2, LCK, PTPRC, VAV1

Column: parties_oxford_suppl_bbae609.pdf-1-Gene_1
Genes (10): BTK, CD4, CD74, ITGB2, LCK, PLEK, PTPRC, RAC2, SPI1, VAV1

Column: parties_oxford_suppl_bbae609.pdf-1-Gene_2
Genes (10): BTK, CD4, ITGB2, LCK, PLEK, PTPRC, RAC2, RUNX3, SPI1, WAS
